Gene lists read by software from the paper's tables and supplementary files (Rummagene). Names were converted to human gene symbols, whatever the organism studied; row order is not kept.

Genes (97): ADORA1, ADORA2A, ADORA2B, ADORA3, ADRA1A, ADRA1B, ADRA1D, ADRA2A, ADRA2B, ADRA2C, ADRB1, ADRB2, ADRB3, AVPR1A, AVPR1B, AVPR2, BDKRB1, BDKRB2, CCKAR, CCKBR, CHRM1, CHRM2, CHRM3, CHRM4, CHRM5, CNR1, CNR2, CRHR1, CRHR2, DRD1, DRD2, DRD3, DRD4, DRD5, GABBR1, GABBR2, GALR1, GALR2, GALR3, GRM1, GRM2, GRM3, GRM4, GRM5, GRM6, GRM7, GRM8, HCRTR1, HRH1, HRH2, HRH3, HRH4, HTR1A, HTR1B, HTR1D, HTR1E, HTR1F, HTR2A, HTR2B, HTR2C, HTR4, HTR5A, HTR6, HTR7, MC1R, MC2R, MC3R, MC4R, MC5R, MCHR1, MCHR2, NPY1R, NPY2R, NPY5R, NTSR1, NTSR2, OPRD1, OPRK1, OPRL1, OPRM1, OXTR, P2RY1, P2RY11, P2RY2, P2RY4, P2RY6, SSTR1, SSTR2, SSTR3, SSTR4, SSTR5, TACR1, TACR2, TACR3, TRHR, VIPR1, VIPR2
Column: 12868_2017_Article_355.nxml--Gene
Caption: The mRNA expression data (z-scores) of **1**  The receptor setGRM1GRM2GRM3GRM4GRM5GRM6GRM7GRM8GABBR1GABBR2DRD1DRD2DRD3DRD4DRD5ADRA1AADRA1BADRA1DADRA2AADRA2BADRA2CADRB1ADRB2ADRB3HTR1AHTR1BHTR1DHTR1EHTR1FHTR2AHTR2BHTR2CHTR4HTR5AHTR6HTR7CHRM1CHRM2CHRM3CHRM4CHRM5HRH1HRH2HRH3HRH4BDKRB1BDKRB2CCKARCCKBRCRHR1CRHR2GALR1GALR2GALR3MCHR1MCHR2MC1RMC2RMC3RMC4RMC5RNPY1RNPY2RPPYR1NPY5RNPY6RNTSR1NTSR2OPRM1OPRD1OPRK1OPRL1HCRTR1OXTRSSTR1SSTR2SSTR3SSTR4SSTR5TACR1TACR2TACR3TRHRVIPR1VIPR2AVPR1AAVPR1BAVPR2ADORA1ADORA2AADORA2BADORA3P2RY1P2RY2P2RY4P2RY6P2RY11CNR1CNR2

Paper: PMC5360078
